Paper: PMC7744081
Source: Rummagene, which extracts columns of genes from supplementary tables. Genes are given as human symbols even where the study used another organism, and not in the table's order.

Column: abc0221_Table_S2.xlsx-Table_S2_for_Fig_2d-Gene_Symbol
Caption: Table S2
Genes (588): PHGDH MPO TIGAR TRIP13 NAA25 PTBP1 DYNC1I2 DHX9 MAGED1 PTPN9 EIF2S2 VCP CTSG CFL2 NAP1L4 RPL3 SCCPDH CYCS CHD3 BROX MSI2 UNC45A USP14 C1QBP RBMS2 ARHGEF2 MOB1B VDAC1 SNRPB2 ACOT2 EHD1 PSMC6 SACK1H IQGAP1 CCT2 EIF3B RBMS3 TUBB2B ATG3 YBX1 RPA2 UBE2V1 RPL35 SEC22B CAND1 SRRT CAPN5 IGL CAVIN1 ANXA8L1 PGM3 TRAP1 PRL PDHA2 EWSR1 XPNPEP1 RRM1 TNRC6B STAT1 COL18A1 ACTR2 GSDME SQOR DYNC1LI1 ACTN4 HBB HNRNPL GNG12 PRKCSH PTMA SNRPE BZW1 EEF2 NCEH1 ZPR1 KRT78 SSR1 HNRNPC DES SCFD1 RPL27 MAP3K20 ELOC SELENOF HMGCS1 EIF5 PPP1CB ADRM1 STIP1 PPIAL4G NDUFV1 CDC5L DNM2 PPP2CA G6PD CCT7 ENO1 GFPT1 FN1 RPL6 NSDHL SQLE TUBB2A HSD17B10 CALB2 SAR1A EIF4G1 SRSF8 DHRS4 FDXR EIF3E CAPNS1 RPS29 ECM1 HNRNPD GSN PIP GRPEL1 DECR1 HDLBP RPL4 SRPRB HNRNPA2B1 G3BP1 PRDX6 GART NAA15 B3GAT3 AHNAK RPS5 MAP2K1 RFC2 VPS26A HADHB TCP1 DNAJB6 DNAJC7 PAK2 HMOX2 ATP5F1D RAB31 EIF3A TFAP2D MAGED2 CARD18 DDX5 XPO1 SLC7A5 ILF2 PYGB NCBP1 RPL5 ATP5MG PSMD11 DYNC1LI2 ALDH7A1 COPB1 TPT1 ARCN1 TRMT112 PSMA5 AP3B1 AARS1 HNRNPH3 YBX3 PSMA6 ACADVL BLMH HLA-DQB1 CYP51A1 RPL37A RPLP0 SPTAN1 GOT1 CDK1 FLNB YWHAE ALDOC HLA-A EVPL CFAP20 ATP5PD RPL23A STAT3 ARF3 EHD4 IGF2BP3 BLVRA IARS2 AGPS CDC42 RPA3 SNRPD3 PDIA3 RAB10 RPL14 ACTN3 RTRAF RAE1 TAGLN3 KLC2 UFM1 NDUFB10 THBS1 TRIM25 NUF2 FKBP8 SCP2 NONO PMVK NUCLEOLIN FARSA CAP1 PREP PLD3 CTNND1 RTN4 RAB25 HNRNPUL2 NCBP2 CAMK2D DHX15 CCN1 ERP44 TIMM50 CYLC1 UQCRC1 ARPC4 PAPSS2 ARL2 FTL ARHGAP18 CYB5R2 HK2 CFL1 ITGA6 NDUFS3 OXCT1 UGDH CSE1L PSMD1 ACTN2 ARF4 EPPK1 CSNK1A1 MAP1B PCBP1 TUFM MRPL27 SNX1 TKT RPS2 PSMG3 S100A16 SF3B1 FSCN1 SERPINB5 XPOT GNAS UBA1 CKAP4 HAL HK3 RPN1 AIMP1 CLINT1 RPS9 DUT RPS25 ATP5PO PLOD2 CRTC2 RAP1A PFN1 NDUFA12 TXN TOR1AIP1 AIP RHOB PRSS2 ST13 ERGIC1 SYNCRIP CALB1 KPLCE UBE2D2 SMC2 RPL10A RAN DYNC1H1 NDUFV2 CNN3 GNB2 MRPL11 VCL STAU1 VDAC2 GBE1 HSD17B12 CCT3 PAFAH1B3 DNAJB1 GAPDHS AK1 PRPH MRPS27 EEF1G N4BP2 RPL15 TUBB PPIB CLIC4 TARDBP YWHAH HNRNPUL1 ZCCHC8 MTHFD1 CRABP2 TOMM70 SMS SUMF2 RNF146 SLC25A6 NSF EIF3F PEBP1 HSPA2 RBM8A NME2 HNRNPH2 PSMA7 PSMD8 PDXK SUCLG2 PCK2 LAMA2 HSPD1 S100P ATP5F1A KPNA2 GET4 ALDH4A1 RDH11 SLC25A5 TALDO1 RPL13 RBM3 RPS10 TOMM34 CAPZA2 RPL11 SOD2 RAB7A HSD17B4 SUCLA2 IDH3A SF3B4 NAXE PPP1R13L LTF POLR1C RPS20 STMN2 PKP3 COPG2 TARBP2 LYZ RPS17 TRIM28 IDH1 PSMC5 GDPD3 ERP29 PHB2 TRIM33 TMED9 DCXR PRPS2 ATP6V1A ANXA1 IRF2BP2 DARS2 MGME1 POLD3 DICER1 EFHD2 H3C15 FABP7 PRDX1 ERO1A CACYBP ZNF326 MRPL4 ACTA2 HNRNPCL2 HSPA4 PRPSAP1 ITPA BSG OGA PAFAH1B1 NANS QKI GET3 AARS2 GDI2 NME1 RPS3A ACSL3 MTHFD2 SRSF1 PYCR1 ANXA6 ZYX SUCLG1 TUBA1B FDFT1 PRPS1L1 CKAP5 CANX FDPS CCAR1 EEF1D NADK2 NCOA2 PRPF31 SACS RAB18 DNAJB11 PSMC4 PSAT1 SRRM1 RHOA NDUFA5 TGM2 PSMC1 EIF3L PSMA4 TIA1 HSPA8 TPM4 SERPINB6 SF3A1 HNRNPA0 RAB6A IARS1 RAB2B ARHGAP1 HEATR3 SHMT1 AK6 CLU RAB14 TSN POF1B PDCD4 CLIC3 CSTB PKM EPS8L2 DLST MCM7 HMOX1 CKMT1A UBA52 RNH1 RPS4X UBAP2L LARP1B NAP1L1 MYG1 ACTG1 PPM1F CUTA SF3A3 LYPLA1 ACAA2 MRPL3 PDS5A IPO4 PRDX2 RPS14 EGFR CLTC RPL30 HMCES RPL9 RPS15A SERPINH1 CNDP2 PRDX4 RBBP4 SSB P4HB NUP153 ACADM PSMD6 HADHA PICALM HSPE1 MCM5 EZR SF3B2 FIGNL1 COX7A2 MRPL37 SCAMP2 RPL31 SERBP1 PRSS3 SOD1 CYB5R3 PYGL MAT2A CHCHD3 RPS4Y2 PCBP2 LMNB1 PAFAH1B2 NIPSNAP2 DAZAP1 GSTP1 PIP4K2C CARS1 PPP1R17 TARS1 RPL29 SYPL1 ACAT1 UQCRC2 RUVBL2 RACK1 CLIC1 SKP1 PRDX5 DBT MPST USP11 CTBP1 UBLCP1 IDI1 CRMP1 COPB2 HPRT1 ACLY TPM3 TUBA4A CALML3 SCLY CKB SRSF3 VPS35 SNRPA1 ACP1 PTPRB INA PDCD6IP SNRPA CPNE3 LSM12 MRE11 IMPDH2 MCM2 RPL35A PLS1 NIBAN2 IGF2BP2 ASNS SSBP1 TENM3 PRDX3 ATL2 APOBEC3A S100A14 SFXN1 SRSF9 KIF5A MDH2 CCT8 DSC2 GLUD1 LIPA CAPG KHSRP NDUFB4 SFN PSMD5 CAPN1

Column: abc0221_Table_S2.xlsx-Table_S2_for_Fig_3e-Gene_Symbol
Caption: Table S2
Genes (569): AXL RAP1GDS1 PDHB NUDCD2 PSMD12 TPM2 PRKDC DNM1L MYDGF TARBP2 RPS18 UBE2M ACTR1A ENDOD1 DRG1 CAPZA1 PEPD UCHL3 NDUFS2 PTPN1 FKBP2 PSMD3 HSPH1 MRPL39 LRPPRC RPL22 EPRS1 MYH14 PFAS STOML2 ALDOA AP3S1 HNRNPM ALDH1A3 SLC1A3 TMSB4X RAB5C MAGOH AHNAK2 SRI MRPL2 HNRNPK DNAJB8 LMNA PAICS PSMC3 PDCD6 ENO2 MAT2B RAB8A RPL17 HMGCL ANXA2 ETFA LAMP2 PSMB3 HADH LUC7L2 RCN2 H2AZ2 RBM3 GAPDH RLIM NDUFA13 RPL24 GDI1 TMEM109 PPP2R1A BKGD PFN2 SUB1 COL14A1 ANXA7 RIN1 AZGP1 HSPA1L CAMK2B RPS19 PPT2 DDOST MAD2L1 ITGB1 MCCC2 CALR ZNF185 PRG4 MAGEB2 ACO2 USP5 MRPL48 RPLP2 GNAI2 MTDH HDAC2 LARP4B FKBP4 IDH3B VPS8 SERPINA1 EMD ALDH2 DSTN UAP1 ACAD9 TJP2 TRIM29 RPS26 COTL1 CCAR2 PPM1G BAG2 WDR1 HAT1 RUVBL1 SLC1A5 SRSF7 HSDL2 COPG1 PNP RBM4 HNRNPF EIF4A2 TUBB4A NCAPG ATP1A1 EIF3D NACA KPNB1 HSPB1 NTPCR PCCA ACR RPS24 ATP1B3 SLC25A3 PABPN1 RPS4Y1 TUBB3 PSMD2 MYL12A RPS3 TAGLN2 ARHGDIA TYMP FKBP5 FBH1 BOC ELAVL1 S100A11 SRM KPNA3 SAE1 GGCT EIF2B1 MAP1A GOT2 EIF3C PDHA1 PUF60 TUBAL3 NAPA VARS1 EPHB1 MYO1E PTRH2 GLOD4 ANXA8 PSME3 MSN A2ML1 LRRFIP1 VAT1 ATP5PB FEN1 RBMX RPLP1 DDX17 GPI RPL21 RNMT RPL7A RBM14 EEF1B2 CALU CORO7 PPIA VIM EPPK1 DDX3Y QSOX1 RAB35 SRP68 APRT CAT RPA1 ENO3 DNAJA2 RPS27 MUCL1 MARCKS ATIC PCNA RPSA SSR3 LGALS1 EIF2AK2 MACROH2A1 TKFC MIPEP P4HA1 RPL18 RPL10 SIL1 YWHAZ DLD EEF1A1 CIRBP RPL7 NPM1 CTPS1 PBK HMGB3 GNAQ PMPCB LGMN IL36G LCN2 SEC61B CS HNRNPR PDCD10 DHRS7 CDSN DLAT SH3BGRL3 LMAN1 CHMP5 CTSV EIF6 LARP4 BUB3 TTLL12 FUS CFAP73 BDH1 RBM39 TPI1 PPP1CA HSP90AB1 HNRNPAB FH YWHAB H4C1 SEC11A APEX1 SRSF6 CCT4 USO1 TSLIG3B PRIM2 XRCC5 RCN3 GORASP2 CPA4 FAF2 FCHO2 SERPINB1 ANXA5 ZC3HAV1 TMED10 HSP90AA1 PURA ATP5MF RBMS1 APMAP EIF3I PSMA8 RPL38 ANXA4 GMPS GANAB GSTM4 RPS8 ATP5ME RELA RAB3D EGLN1 PSMA2 TFRC HP1BP3 XPO5 H2AC12 ACTR3 SDHB ASPN UMPS SYMPK RPS21 PSMC2 OLA1 ARID1A ADH5 CSNK2A2 ARPC3 OAT SLC27A3 PGK1 HSPA1B EIF4A3 PPA1 ACACA HSPA9 PDIA4 PGD PRKAR1A OTUB1 NUP98 VTN SRP19 UAP1L1 SNX2 ATP5F1B CHTOP ARPC2 FUBP1 PSMD4 ATP6V1E1 PSMA1 MCCC1 KHDRBS1 MYH9 ATP5F1C HNRNPH1 SERPINA3 HNRNPA1 HSP90B1 ALDH18A1 RPL19 S100A2 ANXA3 SET CUL1 DHFR RAB11B MYO6 EFHD1 TMEM97 AK2 SLC3A2 CDC37 FABP5 ALDH1A2 DPF2 PGAM1 TSR1 FKBP10 LDHA KDM3B CNP FLNA HNRNPA3 SSR4 PFKP NUDT5 COMT RPL27A YWHAQ RALY ASPH ATXN10 ESYT1 NES NAMPT AIFM1 PA2G4 RPL23 STRAP AARSD1 KIF5B PSMD14 FAU CRYAB TYMS DSG3 ERLIN1 MTAP PGLS IPO9 DPYSL2 MTPN LMNB2 GSTK1 EIF4G2 KARS1 ACTN1 RPL8 COPS3 SRP72 DIABLO NLGN4X IPO7 PARK7 LDHB SNX6 CCT6A PDLIM4 RCC1 RPS12 RPL28 LANCL1 PABPC1 PGM1 TBCD DAP3 MVP MYOF CST6 ARHGAP17 GCLM IMMT RASAL3 HSPA5 CLNS1A RPS16 RPS7 MRPS23 DDX39A NDRG1 PCCB IDH2 PLEC NMT1 PCYT1B FASN RPL12 TIMM44 DDX19A SMAD9 GLO1 FLNC PHB1 GPX1 CPNE1 PEX1 GSTM3 AP1B1 UPF1 CA2 ANXA11 CLIC2 PDIA6 NELFCD EPX ILF3 TUBA1C YWHAG PGM2 SHMT2 VPS29 IL1RN GLUL BDH2 PRXL2A AHCY FARSB PRMT1 CASP8 SND1 MMP16 PSMA3 RPS13 NIBAN1 RANBP1 HYOU1 DDX3X TUBB4B AFG3L2 UBA2 ATP2A1 ETFB NDUFA6 MARCKSL1 ADSS2 NPEPPS RRAS PC RPL34 ECI2 JCHAIN TUBB6 RPS23 CCT5 SBSN IPO5 PLS3 C10orf95 CRIP2 EHD2 MCM6 TUBA3C CBR1 RPL26L1 PACS1 LASP1 UBE2NL CAPZB MCM4 MYL6 AZU1 SNRPD2 ACBD3 PON2 MATR3 EIF3K HNRNPU RCN1 SERPINB2 IDE HK1 ECHS1 S100A6 HNRNPDL H2BC3 ALDH9A1 RPS11 KRT13 GNRHR EIF4A1 RO60 LRRC47 UBE2N STK25 SQSTM1 PSMD13 ATL3 TMX1 ISOC1 RPS6 LONP1 CALM2 SRSF2 STK3 TRAP1 ABHD14B NCCRP1 MRPL41 ERAP1 SFPQ GCLC XRCC6 MCM3 UCHL1 HNRNPA1L2 C3 RAB1A NXN PGAM5 SORCS2 MACF1 NDUFS1 COPS5 MYO1C EIF3G TFG RNASEH2A PSME2 PPA2 DICER1 KLK10

Column: abc0221_Table_S3.xlsx-Table_S3_fro_Fig_6a-target_gene
Caption: Table S3
Genes (1671): SGCA DUOX2 CHRNA2 RPP25 SPATA6 DHRS7 ING3 ACTL7A EGLN1 F11R PNKP ADAM20 TMEFF1 CHSY1 HTRA2 GOLGA8A RASA1 BIRC3 CNTRL LAT2 SNX3 ARHGAP45 FHL2 KLHL23 RHCE UFC1 NIT1 TBC1D22B FOXG1 CCNC NOL11 HPS1 CLU SEC61B RASGRF1 GNB3 DUSP12 ASRGL1 RPS28 EHMT2 KLF5 GLYAT THOC7 AP1M2 EXOSC5 NOS3 ACTR6 DRG1 CKAP2 STAU2 CDK2 DOK5 MECOM MRPS12 NT5C2 SHH DOCK10 LARP7 CDK4 GALE LRRC61 SUN1 MMP7 KTN1 SEC31A CHD7 JTB APOB ABCB7 RPA3 ARIH2 RXRG PLA2G3 PLK4 FGF17 STAG1 ZNF16 CRYBG2 VSX1 FGF20 DDX39A MRPS16 NPEPL1 ECI2 POLI KCTD13 AUTS2 HSF2BP APBB2 PRLR FOXJ1 RNF167 PRRG2 TBXA2R CCNG1 PCOLCE2 UXT LYST SFTPC IFNA5 FKBP15 PPP3R1 UTY INTS11 AGBL5 AKR1B1 CAMKMT BANK1 WFDC2 PLA2G7 WHR1 PARK7 COMMD10 EXT2 MRPS18A CPA1 FN1 FIG4 IL12A MPV17 HAO2 GRK4 SRP54 FDX1 OTUB1 RPIA RNF185 EIF4A3 GAS2L1 RAB32 ALG5 FGFR2 PABPC3 CIITA ENSA ZNF76 RABGGTA ASPM CD1E GPRC5C TM4SF4 SETBP1 RBL2 PLOD3 CYP24A1 FCMR HRH2 ELOC ASB9 UBE2L6 COPE MYOZ1 ARL4D CD48 VPS13D RBMX DBR1 E2F6 RORB RBM6 JAK3 UEVLD ORC1 IL11RA ABCB9 POLR2C CSE1L CEP112 YRDC DIO2 PYCR1 CPSF4 CEP152 PPP1R7 DYNC2H1 LAPTM4A RAB13 PGM3 POLD4 SIGLEC9 CNPY3 LYZL6 HMGXB4 SHARPIN PDCD10 MLH1 MRPL22 RUNX2 GSTZ1 COPS4 AXIN1 PPBP SORBS1 FPGS FBXL6 FSHR PARL ARSJ CCT8 PPP1R10 ABCC3 IFNAR2 ZFYVE9 CSPG4 CHRNA1 VWF NPAT RTCB TIAL1 FKBP14 PPP1CC HNRNPK NAA10 SRPK2 DCP1A TREX2 PASK KRT86 LGSN P2RY10 CBY1 TRMT2B IGFBP7 MDFI HOXD10 LHPP IVNS1ABP CKAP4 KCNE4 ISG20 GALNT8 TLE4 WDR6 GAMT GNL3 UCHL5 TRAPPC4 SCAMP2 ASIC4 TRADD SNTB1 NR0B1 IL21 POPDC3 FRS3 ESRRA CRABP2 GATA6 IDS GTF3C3 VLDLR ORC6 SS18L2 SACM1L VIM CD1A HOXB6 NPM3 SGF29 CTTN NDUFAB1 MPDU1 MERTK FMO4 ATXN10 HSD17B4 ALDOC NSD3 SAMSN1 SSTR3 NFS1 HLA-G EIF4G2 FAS TRPM2 ZMYM5 S100A10 ZMYM2 TESK2 PDGFA GRAMD2B PAXBP1 CNN1 NRSN2 CTSW EIF2B2 SMN1 MSH2 KDELR1 GTF2B PPIP5K2 FUZ DLC1 NTS PALLD CTSC ZNF83 ACAT1 DOCK9 SRM TRIM14 CD33 RNASE4 FOSL1 CCL23 SPINT1 BDKRB1 COMMD8 SMC4 PPIC KIR2DL4 ITPA GRM3 CROT RALGPS1 ASPN MPPE1 SLCO4A1 PAPOLA DHX15 DLGAP5 SQSTM1 NDUFAF3 MAPK7 ECD ITFG1 PCSK7 PTH DBH BEST2 HERC6 HSPD1 NAA35 GPR6 NEIL1 CHRNA10 TBP CTSD NPLOC4 PHTF1 DNMT1 PRDM13 ISCA1 MDM2 MET NDUFAF7 BCKDK CYB5R4 INSR ID4 CHN2 POLR2A CNOT8 RABGGTB IGBP1 NECTIN2 KRT8 XCR1 SEMA5A HMCES MYOD1 UBE2I CENPA HNRNPUL2 VSNL1 UCKL1 PSMB5 PGD HIPK1 PNO1 GNAT2 ETFA DUSP5 TGM4 LAT DET1 CDADC1 LASP1 PLEKHA4 DNAJA2 PPIB MCPH1 VPS33B DDAH1 GLUD1 PPP2R5A GFOD2 PROCR FMO5 GRM7 AP1AR RPS20 IL22 HLA-E LTBP1 CNOT1 JPH2 CHRNB1 PDZRN4 PLLP KDM5D PDHB SYCP1 ULK1 GPT AQR C7orf25 PCDHA3 PRY TCEAL9 SLC52A2 CDC123 CST3 PSD GK GBA3 MYO5A KCNA2 FAIM STEAP1 DHX32 ERLIN2 PRAF2 PRDX4 APOD PHKA2 TNFRSF10B TNIP2 NUP214 RING1 CD27 EMID1 GOLGA2 MPHOSPH6 MRPL9 GRM4 EGFL6 CCL1 PRSS8 NCOA6 OSBPL10 DLX5 PITX2 RAD54B CAP1 FASLG MIA3 UAP1 RSBN1 GET3 ATP5PB SRSF9 TDRD7 DCTN3 PELI1 CEP192 SSRP1 NSUN5 CUTA LAX1 TPM3 SMPDL3B PHACTR1 BFSP2 G0S2 MGAM BTN2A1 RPL39L CHST11 GLB1L NOP10 SCML2 SH2D2A TMC5 RGS7 FILIP1L CLUL1 XPO6 RPF1 MPI LPA NUP54 RBCK1 CCDC59 RNF186 CDK5RAP3 FGFR1 KRIT1 APBA2 BCAS4 RNF7 LSM14A STAG2 WDR1 TGFBI IRAG2 ARID1A PRCP NCAPD2 PRKAG2 CKM RHBG NPR3 INVS HRH4 CRYM SETD6 COXFA4 DAD1 VEGFB SOX2 HPSE2 CD84 OASL ANAPC5 UTRN RNF19A TEX14 KLF8 KDELR2 HBE1 PLA2G4A MMP8 MTREX WASF1 CRLF3 LATS1 PLA2G15 ESF1 HMGN1 SUPT5H PDE4B GTF2IRD1 SEZ6L2 PSG5 PYGL VPS8 GBP1 CLEC4A GGT5 HOXA2 SRP14 TLE1 TUBA1A NEUROD1 TMEM97 GTF3C1 BRD1 FKBP11 SART3 SRSF1 DNM3 TOP2B MAP2 TSNAXIP1 SYBU PENK MTMR14 COX7C EIF4A1 RAD21 REV1 DHRS1 JUNB IL9 FETUB HNF4G NUDT9 SEH1L SNCA MTM1 ERI3 BHMT2 PRPF18 NEUROG2 BRCA2 PRPS2 PRPF38B MRPL13 SCUBE2 BAIAP2 SMCP RHOC KLHL11 NOSIP PSMD8 CRP USP19 POLDIP2 SSX2 TOMM7 UCP1 NTF3 TCP1 E2F4 LY6E TDP2 FUT3 HTRA1 TAGLN2 ALDH1L1 HSD17B11 MTCP1 FGFR4 NPPB WBP11 CFH ANP32E MCM2 SRGN DUSP21 ITGA4 HMBOX1 GTF2F2 MGAT1 TDRD1 DZIP1 TAF5 TRPM4 POP7 C2 SP140 IFIT1 BIRC7 CACNG1 SOX14 NIPSNAP2 MYBL1 SAP18 HLA-DPB1 FAM184A TEK TNC TSPOAP1 ARR3 BCL11A TACC2 NOC3L OAT PROC NHP2 BCAS3 ACOX3 AVPR2 NIPAL2 PIK3C2G SALL1 CPT2 HERC1 POLR1D ARAP2 KLC1 TCTN2 SLA AUH CHIT1 PIK3CA YIF1A WDR44 LRRTM2 ACP2 INHBA BCL2L11 NSG2 ADCY7 TXN GAL3ST1 AGT SOD1 NCAPD3 UPK3A HS1BP3 DOCK6 TOLLIP ARPC1B MCOLN1 CRYZ PRPF19 CCL2 WDR12 SIRT4 CYP7B1 CHST4 NPPC TACC1 C6orf62 FPGT MT1G PKLR KIF20B CDKN3 SPTBN1 NDUFB6 CD19 SCGB1D2 CA5B DPP8 ATP8A1 DDX5 PLXNB3 MYBPC3 KLRB1 NAT1 ANP32B SCGB2A2 CYP4B1 NR4A3 RCL1 SEMG2 UQCR10 WIZ RLN2 RWDD2B RARRES1 HAAO LAMA5 SVEP1 ASNSD1 VDAC2 ADAMTS6 MS4A2 TOMM40 RRBP1 ZBTB22 IFI30 CHIC2 EIF3H SPRY1 CLK1 DOC2A GABRA6 RPL15 SEMA4A MRPS33 PALB2 DCUN1D2 POLR3B TRMT2A WIPF1 PRDX6 PHKG1 PLIN2 NR1H3 PEX7 LAMA4 AVPI1 ABCC10 FLG MGST3 SCN8A MFGE8 RPL13A PPP1CB MED22 TUBB BPI BTK TXNL1 ZSCAN2 CKLF MDM4 SSX3 MED24 FUT8 CNKSR2 LIMS2 TRO PDE4DIP E2F5 RNF32 SRRT UCHL1 PRR13 CTR9 NXT2 RPN2 IFNA6 HTATSF1 HERPUD1 CDS2 HNF4A YPEL1 AADAC IL5RA MAGEH1 RLN1 MMP3 DDX4 CASR TPK1 MED21 GABRA1 WLS PTK7 GPATCH4 SLCO3A1 TRPV6 MAP3K7CL CXCL3 PACS2 MTX1 H2AZ1 NME3 PTPRS SH3GL3 TSPO UTP14C PCBP1 HEXB MARK1 RTN4 SV2C ETNK2 UPF3A ADK GAPVD1 SRSF10 KYAT1 SDHAF3 EBNA1BP2 IMMT SPATA20 BAMBI CEBPD NF2 FGF3 RUSC2 SOSTDC1 WWC1 PLEKHM2 UTP14A CSF3R LYRM4 CDKL2 KRT20 RAMP1 DDX17 CREB3L2 PLCB1 EIF1AY PWP1 CDK5RAP1 SEMA4C DYNLL1 LGALS8 FMNL1 CNTLN EPHX1 ASH2L ATR IL15 TCEAL1 EPM2A STRADA SHB ANKRA2 MYH6 DAB1 LRCH1 GPRASP1 LMO7 BSCL2 NRIP3 SYF2 ITPKC OSR2 VPS52 G6PD HNRNPU NPC2 DDX52 EIF6 ASTE1 RNF103 CAVIN2 SORCS3 BPIFA1 BTG2 ACP3 CCN6 KDM4C GATA3 ZNF771 SAMD9 CSN1S1 PTPRR INPP5E NRG2 EXOSC8 MAP3K8 DOHH ADGRA3 CCL27 DIMT1 BICDL1 YBX1 ANXA1 LAMC3 PRPF6 BCAN GCNT4 MALT1 GLRX2 OGDHL MICU2 GSDME GALNT12 DEPDC5 CCN4 CRB1 PFDN1 ADAM8 SLFN12 PSRC1 TRIOBP DHRS9 FHL3 MARK2 PRRX2 ASPA TSEN34 OR1A1 PJA1 WFS1 DDX19A KREMEN2 SPOP MIEF1 ATP1B1 ST7L UNC50 KCNA3 CLTC CYTL1 TESC ORC4 CCPG1 FRYL APH1B ARL14 DEFB126 XRCC1 IP6K2 PTGER3 PPP2R2A SND1 ACADL KCTD14 S100A12 INSM1 PRB4 PHF11 MAP3K13 KSR1 IFT52 NT5E EGLN2 DPYSL4 TAS2R7 DPM2 IL3 STAP1 PEMT SOS2 PHOX2B AMT ENTPD1 HTATIP2 MELK CEACAM6 SNW1 NEIL3 PMPCA SYDE1 RPS6KA3 ITPKA SQLE UMPS MPHOSPH10 TARBP1 PIKFYVE ABHD2 NELFCD NCOA4 PRKAR1B HDC FBP1 TMEM243 FLVCR2 PRPSAP2 FOXO3 MTHFD1 CRTAP ERCC3 RNF34 TLR3 SNX11 GPR50 HMGB2 TACR2 TESK1 CAAP1 AFG2B ERH PRPF3 HOXB7 RBPJ SYNCRIP TAF1B DDX24 PDE6H WDR47 MAGEC2 ERI2 ALX1 MYOT DECR2 OR2B6 DCSTAMP MRPL16 TYR WWTR1 PNOC VASH2 LAMP5 DMXL2 KDM4A ILF2 CALR HLA-DMA ODAM KCNIP2 DVL2 TMED1 RPS4X CDH1 ST3GAL1 GEMIN8 CTCF ANK1 IGF2BP2 MID1IP1 MS4A1 RAD51AP1 SPTLC1 RSF1 FBXL8 H3C4 ALX3 NPTN GPR137 TACR1 MPZ TAS2R10 ABHD6 CD37 LAMC2 PHC3 NOP14 RPP21 LEFTY2 GRK5 PDCD4 FYN MLF1 SPEG TGM3 FNDC4 MAGEA1 PRRC2A MED28 GLI2 POLR2J GPX7 NBEAL2 DDX1 ACTA1 AHSG TPP2 PLA1A EVPL PSMA7 CCDC90B ECM2 FOXP3 KRT15 STEAP3 EFNA1 MGA NEK3 VIP PLEKHH3 MED13 PTCH2 IL7 DAPP1 STYK1 UBA1 LRP2BP PKP3 DHX34 KDM7A IL1RAPL2 LYZ CCR7 SLK PRX U2AF2 RAI14 HMBS TTC33 POLD1 RPP38 PNPLA2 IL5 ACYP1 PPP1R3D DBI PIGP F13B HSPA13 TMEM208 MOCS3 RAP2A TEP1 AGTPBP1 CR2 KLK13 ECEL1 ZMYM6 MCF2L ITIH5 TOMM22 TAF15 H2AC6 MATR3 HSPBAP1 NFATC3 MYL3 IL12RB2 GPATCH1 RIOX2 MLLT11 NEK11 POT1 TAF12 NBL1 POLR2H CDKN2A AP3B2 TMEM74B RAB11FIP5 RHOG LSM14B DENND2B TBC1D8B LYN CDK9 TM2D3 SKIL PRM1 TTC12 FGF14 NFASC FLT4 COPS2 TLR2 RCVRN MEIS1 DUS2 SRP9 MUC1 CCL20 RGS12 WEE1 PIR KIRREL1 VPS13A ZWINT HOXD13 PDE1C CBFA2T2 SRSF5 PFKFB3 EFHC2 CETN1 PPRC1 RPS7 HSPB7 ITSN1 FGF8 FZD9 RHBDF2 RRP15 REL OSBPL7 MAST2 ACKR1 NOTCH3 CNOT9 YLPM1 ELOB ATXN2 TACC3 FABP4 COASY NUSAP1 SMARCD3 MEA1 TJP2 SPTBN4 PLK1 ANXA13 PRRC1 TBCA KERA TSG101 TSBP1 MLLT10 GSS LUM INPP4B KRT34 HS3ST1 HSD17B6 SPA17 OSGEPL1 DHX58 AOPEP WWP1 YIPF4 HDGFL3 SCFD1 ZNF132 EIF4E RNF6 ELF3 TIE1 SFN POLR2B PRKAR2A DGAT1 CYP11B1 UCP2 CYP11B2 DAZAP1 SNIP1 SNX2 TFAP2C CRLF1 CSRP2 TBC1D2 GCK RRM1 MPRIP FBXW4 CHPT1 IL10 LMAN2 CRTAC1 PRMT5 NEK2 ETNK1 DPAGT1 RFX5 PEPD GNGT1 SNED1 HIF3A NUDC PFKM TLE3 ZNHIT1 OTUD4 ADSS2 HSPA6 ZNF8 ALPL STARD5 VRK3 CA14 ACTG1 PSG2 SMS SETX ACTL6A PRSS21 JARID2 PELP1 THUMPD2 APOOL SCGB1D1 PDXK CEPT1 PDCL3 TUSC3 ARMCX1 COA3 PRKAA1 CD79B PSMG2 CC2D1A BABAM2 VDAC1 MAB21L1 OBSL1 SCN7A XRCC2 DIABLO THBS1 CSN3 STX5 ROCK1 USP34 RPL3L SNU13 CLPTM1 QTGAL UBE2K NES NUP42 P4HA2 AMBN CLINT1 MAGEB4 EIF3A SCNN1D TOM1 PRKCSH DNAL4 LRRC31 CBX5 SH2D1A RNASEH2B DNA2 THSD4 ATP2B4 P4HTM JAG1 APIP HPGD CCNL1 EIF1B SUCLG2 SPHK1 PLEK2 BMS1 LZTFL1 MPL PDHX FGFR3 NPPA ADORA3 EED ASTN1 COG4 PDGFB SDHD CTNNA3 ATP2B2 ACVR1 PRDX3 NRP2 REC8 REM1 RNF130 IDO1 SMG7 DRG2 HK3 LMBR1L SHC3 AVIL FXR2 GJB1 CEP290 GPR183 SKAP1 MAP3K14 MADD SMC3 BOLA1 CD3E SMUG1 HNRNPM COIL DHRS3 SYCP2 KRT6A H3C3 NCOR2 DDX56 ARID5A FANCF COPB1 ANKMY1 ANAPC1 WDR4 RPAP3 HSPBP1 CDC14A GTF2I ZMAT3 CRADD DCPH1 SPO11 SRP19 MAD2L1BP MED27 DNASE2B ITM2A IL25 KPNA2 HP1BP3 UNC45A BRD8 PGPEP1 MINPP1 RIT2 TFDP3 DEAF1 GUCY2D YTHDF3 DKC1 PDHA2 C8B MBTD1 RXRB ARG2 SESN1 MORC4 EMX2 FUBP1 PTGDS IL13RA1 LCT NR1D1 HELZ ACKR3 SKIC8 CSNK1G2 RALGAPA1 CDK2AP1 RNF122 METTL3 KCNJ6 MATN2 CCL18 ZKSCAN4 SON MPIG6B ARPC5 NBEA ELAVL4 YIPF3 MON2 RBM5 CHRNA6 MYBL2 ACTR1B CDC25C EPCAM ORC3 ZBTB20 CCNK CLDN10 NCBP1 ASCC3 ECHDC1 RHOBTB2 APOBEC3G ITGB1BP1 GNL3L IDUA TPM1 HAX1 ALDH2 TCF7L2 SEMA3A PLCD1 AACS NFIB SCAP ANG ABCA1 RCBTB2 PURG ADRB2 SERPINF1 LSM1 SDF2L1 OR11A1 SEC23B SENP3 PEX13 POPDC2 CKS2 DMBT1 MRPS11 ALDH1A1 CAST LIG3 G6PC3 SF3B1 RANBP3 RNF5 OCEL1 MR1 TNKS SNCAIP IL13RA2 MYL6 RAPGEF5 PLEKHO2 PEX11B CILP RFX2 TBCD CNGA3 RBM7 CDC37L1 PIGF NETO2 DNAI7 ANKS1B NELL2 TAGLN BSPRY DCTN6 KRT37 KRT83 RBM12 ME3 TNXB FCER1G HTR1F SRD5A1 GPX2 EDIL3 SF3A2 SCN3A RRAS2 PIK3R4 ARMCX5 CLCN3 GNG3 CNTFR APEH KCNA1 ABHD11 DNAI1 GTF2H1 ABT1 BUB1 SPRY2 PDLIM2 MDH1 SYNPO TBPL1 MKS1 RECK TM2D1 CYB5R3 GLRX3 PDE6D MDH2 SUMO2 MAP4K5 DPM1 CMPK1 TBC1D17 PAXIP1 ARPC3 ORAI3 ACTA2 H2AC25 AHI1 SPCS1 GFRA3 TUBB2A ZDHHC17 ZDHHC14 TPPP PTPRB EFHC1 HTR3B NCOR1 NMT2 MBNL2 SOCS1 VPS72 B3GALT1 VGLL1 GLUD2 LGALS3 MSRB2 ENAH BRAP VSIG4 HEATR3 OBSCN TRPC4AP STK25 CARMIL1 ARPC1A TRAPPC3 RHOT1 PCBP2 TEX264 RECQL4 LILRB5 EAPP GPR45 MAP3K9 WRN WASHC3 SSX2IP CENPE MAPK10 PYHIN1 IRF2BP1 PRAMEF10 CASP10 DIAPH2 RPS29 CLNS1A FBLN2 HIGD1B THOP1 ALOX5AP TWF2 COPG1 RASGRP2 GPR12 TOPORS GPR137B TRAIP MGAT4A IRAK4 ADAMTSL2 GRAP2 EXOSC7 HSP90B1 APOBEC3B DSTN CORO7 RPS16 PCBD1 IFT56 FAM3C MRM1 ALB UBAP2L TALDO1 HNRNPL INTS3 KCMF1 CCT3 MRPS17 PSIP1 VPS39 LRRC17 TNS1 ATP6V1F NECAP2 ERMP1 PCSK6 B9D2 KCNQ2 CD8B CCL22
